Paper: PMC12741376
Gene lists read by software from the paper's tables and supplementary files (Rummagene). Names were converted to human gene symbols, whatever the organism studied; row order is not kept.

Column: mmc1.pdf-2-Name; mmc2.pdf-18-Name
Genes (5): SELL, CD4, PTPRC, CD19, CD8A
